Paper: PMC8992500
Gene lists read by software from the paper's tables and supplementary files (Rummagene). Names were converted to human gene symbols, whatever the organism studied; row order is not kept.

Column: cdr-3-454.nxml--Targeted_molecule
Caption: The most promising and innovative approaches to overcome such resistanceIDOEpacadostat + Pembrolizumab or PlaceboCSF1RSTINGRIG-1TIM3LAG3Relatlimab (Anti-LAG-3) + NivolumabLAG3 and CTLA4
Genes (5): CSF1R, HAVCR2, IDO1, LAG3, STING1
